Paper: PMC8719328
Source: Rummagene, which extracts columns of genes from supplementary tables. Genes are given as human symbols even where the study used another organism, and not in the table's order.

Column: fendo-12-781066.nxml--Protein_Expression
Caption: the RNA expression of other proteins with progesterone high binding affinity are summarized ( **Table 2**)  Annotations of proteins to which progesterone have a high affinityTARDBPMAPK1NR3C1RNA ExpressionNME2PTENCDKN1BRXRAOXTRCDK4
Genes (9): TARDBP, RXRA, NR3C1, MAPK1, CDKN1B, PTEN, NME2, OXTR, CDK4
